Gene lists read by software from the paper's tables and supplementary files (Rummagene). Names were converted to human gene symbols, whatever the organism studied; row order is not kept.

Genes (34): TSPO, CAMLG, GUSB, SLC25A5, CPT2, PDGFRB, ABCC8, CALM1, COMT, RET, RARA, DNMT1, AKR1B1, ACE, KCNJ9, PDE4A, CRAT, RXRA, FDPS, DTYMK, RAF1, SLC25A6, TUBB, ATP5F1D, PPIA, PPIB, SSTR5, GSTP1, CALM2, IMPDH1, IFNGR2, YES1, ALDH2, VKORC1
Column: 1741-7007-6-49-S15.xls-Sheet2-HK_therapeutic_drug-target_genes
Caption: tissue-specific proteins than HK proteins (3.3% and 1.5% of all proteins, correspondingly) (Additional file **15**)  Additional file 15Drug targets  Click here for file

Paper: PMC2645369
